Paper: PMC5522121
Gene lists read by software from the paper's tables and supplementary files (Rummagene). Names were converted to human gene symbols, whatever the organism studied; row order is not kept.

Column: oncotarget-08-42983.nxml--d1
Caption: datasets, and mutual subnetwork genes, is summarized in Table 2 (blue module) and Table **3**  The top 25 hub genes of the yellow module through ten datasets and the high-quality STRING subnetworkCDK1PLK1PCNACDK2CCNB1CDC20AURKBAURKAMAD2L1MCM5CDC6BUB1TOP2ABUB1BBIRC5CKAP5ESPL1MCM3CCNA2CCNB2NDC80XPO1CENPABRCA1CENPE
Genes (25): ADAM12, AEBP1, ANGPTL2, CDH11, COL11A1, COL1A2, COL3A1, COL5A1, COL5A2, COL6A2, COL6A3, CRISPLD2, CTSK, FAP, FBN1, INHBA, LHFPL6, LOX, MMP2, PDLIM3, SERPINF1, SNAI2, SPARC, VCAN, ZEB1

Column: oncotarget-08-42983.nxml--d2
Genes (25): ADAM12, AEBP1, BGN, CDH11, COL11A1, COL1A2, COL3A1, COL5A1, COL5A2, COL6A3, COPZ2, CRISPLD2, CTSK, EDNRA, FAP, FBN1, INHBA, LOX, MMP2, PDLIM3, SERPINF1, SNAI2, SPARC, VCAN, ZEB1

Column: oncotarget-08-42983.nxml--d3
Genes (25): ACTA2, ADAM12, AEBP1, CDH11, COL11A1, COL3A1, COL5A1, COL5A2, COL6A3, COPZ2, CRISPLD2, CTSK, ECM1, FAP, FBN1, FN1, INHBA, LOX, LRRC15, MMP2, PDGFRB, PDLIM3, SNAI2, SPARC, VCAN

Column: oncotarget-08-42983.nxml--d4
Genes (25): ACTA2, ADAM12, AEBP1, CDH11, COL11A1, COL1A2, COL3A1, COL5A1, COL5A2, COL6A3, CRISPLD2, CTSK, ECM1, FAP, FBN1, GLT8D2, INHBA, LRRC15, MMP2, OLFML2B, PDLIM3, SERPINF1, SNAI2, SPARC, VCAN

Column: oncotarget-08-42983.nxml--d5
Genes (25): ACTA2, ADAM12, AEBP1, ANGPTL2, COL10A1, COL11A1, COL1A2, COL3A1, COL5A1, COL5A2, COL6A3, CRISPLD2, CTSK, ECM1, FAP, FBN1, INHBA, LOX, LRRC15, MMP2, PDLIM3, SERPINF1, SNAI2, SPARC, VCAN

Column: oncotarget-08-42983.nxml--d6
Genes (25): ADAM12, AEBP1, CDH11, COL11A1, COL1A2, COL3A1, COL5A1, COL5A2, COL6A3, COPZ2, CRISPLD2, CTSK, ECM1, FAP, FBN1, GLT8D2, INHBA, LOX, MMP2, PDLIM3, SERPINF1, SNAI2, SPARC, VCAN, ZEB1

Column: oncotarget-08-42983.nxml--d7
Genes (25): ACTA2, ADAM12, AEBP1, COL11A1, COL1A2, COL3A1, COL5A1, COL5A2, COL6A3, COPZ2, CRISPLD2, CTSK, ECM1, FAP, FBN1, GLT8D2, INHBA, LHFPL6, LOX, MMP2, PDLIM3, SERPINF1, SNAI2, SPARC, VCAN

Column: oncotarget-08-42983.nxml--d8
Genes (25): ACTA2, ADAM12, AEBP1, BGN, CDH11, COL11A1, COL1A2, COL3A1, COL5A1, COL5A2, COL6A3, CRISPLD2, CTSK, FAP, FBN1, FN1, INHBA, LOX, MMP2, OLFML2B, PDLIM3, SERPINF1, SNAI2, SPARC, VCAN

Column: oncotarget-08-42983.nxml--d9
Genes (25): ACTA2, ADAM12, AEBP1, CDH11, COL11A1, COL1A2, COL3A1, COL5A1, COL5A2, COL6A3, COPZ2, CRISPLD2, CTSK, ECM1, FAP, FBN1, INHBA, LOX, MMP2, PDLIM3, SERPINF1, SNAI2, SPARC, VCAN, ZEB1

Column: oncotarget-08-42983.nxml--d10
Genes (25): ACTA2, ADAM12, AEBP1, CDH11, COL10A1, COL11A1, COL1A2, COL3A1, COL5A1, COL5A2, COL6A3, CRISPLD2, CTSK, ECM1, FAP, FBN1, INHBA, LOX, MMP2, PDLIM3, SERPINF1, SNAI2, SPARC, VCAN, ZEB1

Column: oncotarget-08-42983.nxml--STRING_600
Genes (25): AURKA, AURKB, BIRC5, BRCA1, BUB1, BUB1B, CCNA2, CCNB1, CCNB2, CDC20, CDC6, CDK1, CDK2, CENPA, CENPE, CKAP5, ESPL1, MAD2L1, MCM3, MCM5, NDC80, PCNA, PLK1, TOP2A, XPO1

Column: oncotarget-08-42983.nxml--multi1
Genes (25): ASPM, AURKB, BIRC5, BUB1, BUB1B, CCNA2, CDC20, CDKN3, CENPA, DLGAP5, HJURP, KIF15, KIF20A, KIF23, KIF4A, MELK, NCAPG, NCAPH, NUSAP1, PRC1, PTTG1, RACGAP1, TOP2A, TPX2, UBE2C

Column: oncotarget-08-42983.nxml--multi2
Genes (25): ASPM, AURKB, BIRC5, BUB1, BUB1B, CCNB2, CDC20, CDCA3, CDK1, CDKN3, CENPA, CENPF, DLGAP5, HJURP, KIF15, KIF20A, KIF23, KIF4A, MELK, NCAPG, NCAPH, NUSAP1, RACGAP1, TPX2, UBE2C

Column: oncotarget-08-42983.nxml--multi3
Genes (25): ASPM, AURKB, BIRC5, BUB1, BUB1B, CDC20, CDCA3, CENPA, CENPF, DLGAP5, HJURP, KIF15, KIF20A, KIF23, KIF4A, MELK, NCAPG, NCAPH, NDC80, NUSAP1, PRC1, RACGAP1, TPX2, TTK, UBE2C

Column: oncotarget-08-42983.nxml--multi4
Genes (25): ASPM, AURKB, BIRC5, BUB1, BUB1B, CCNB2, CDC20, CDK1, CENPA, DLGAP5, HJURP, KIF15, KIF20A, KIF23, KIF4A, MELK, NCAPG, NCAPH, NUSAP1, PRC1, RACGAP1, TPX2, TTK, UBE2C, ZWINT

Column: oncotarget-08-42983.nxml--multi5
Genes (25): ASPM, AURKB, BIRC5, BUB1, BUB1B, CCNB1, CCNB2, CDC20, CENPA, DLGAP5, HJURP, KIF15, KIF20A, KIF23, KIF4A, MELK, NCAPG, NCAPH, NUSAP1, PRC1, PTTG1, RACGAP1, TPX2, TTK, UBE2C

Column: oncotarget-08-42983.nxml--multi6
Genes (25): ASPM, AURKB, BIRC5, BUB1, BUB1B, CCNB2, CDC20, CDCA8, CENPA, DLGAP5, HJURP, KIF15, KIF20A, KIF23, KIF4A, MELK, NCAPG, NCAPH, NUSAP1, PRC1, PTTG1, RACGAP1, TPX2, UBE2C, ZWINT

Column: oncotarget-08-42983.nxml--multi7
Genes (25): ASPM, AURKA, AURKB, BIRC5, BUB1, BUB1B, CCNB2, CDK1, CENPA, DLGAP5, ECT2, HJURP, KIF15, KIF20A, KIF23, KIF4A, MELK, NCAPG, NCAPH, NUSAP1, PRC1, RACGAP1, TPX2, UBE2C, ZWINT

Column: oncotarget-08-42983.nxml--multi8
Genes (25): ASPM, AURKB, BIRC5, BUB1, BUB1B, CDC20, CDK1, CENPA, CENPF, DLGAP5, HJURP, KIF15, KIF20A, KIF23, KIF4A, MELK, NCAPG, NCAPH, NUSAP1, PRC1, RACGAP1, TPX2, TTK, UBE2C, ZWINT

Column: oncotarget-08-42983.nxml--multi9
Genes (25): ASPM, AURKB, BIRC5, BUB1, BUB1B, CCNB2, CDC20, CDCA3, CDK1, CENPA, CEP55, DLGAP5, HJURP, KIF15, KIF20A, KIF23, KIF4A, MELK, NCAPH, NUSAP1, PRC1, RACGAP1, TPX2, TTK, UBE2C

Column: oncotarget-08-42983.nxml--multi10
Genes (25): ASPM, BIRC5, BUB1, BUB1B, CCNB1, CCNB2, CDC20, CDK1, CDKN3, CENPA, DLGAP5, HJURP, KIF15, KIF20A, KIF23, KIF4A, MELK, NCAPH, NUSAP1, PRC1, PTTG1, RACGAP1, TPX2, TTK, UBE2C
